Paper: PMC12363384 (part 5 of 22)
Gene lists read by software from the paper's tables and supplementary files (Rummagene). Names were converted to human gene symbols, whatever the organism studied; row order is not kept.

Column: FSB2-39-e70951-s005.xlsx-DS4_4-Unnamed_2
Genes (1503): A1BG, A2M, AAK1, AAMDC, AARS1, ABAT, ABCB9, ABCE1, ABCF1, ABHD11, ABHD14B, ABI3BP, ABR, ACAA2, ACAN, ACAT1, ACAT2, ACBD3, ACE2, ACHE, ACLY, ACO1, ACO2, ACOX1, ACP1, ACSF2, ACSL3, ACSL6, ACTA2, ACTN1, ACTN4, ACTR1A, ACY1, ADAM12, ADAMDEC1, ADAMTS1, ADAMTS13, ADAMTSL4, ADD3, ADGRE5, ADGRF5, ADGRL4, ADH5, ADK, ADPRH, ADSL, AFM, AFP, AGAP1, AGL, AGRN, AHCY, AHI1, AHNAK, AHSA1, AIDA, AIFM1, AK2, AKAP12, AKR1A1, AKR1B1, AKR1B10, AKR7A2, ALAD, ALB, ALCAM, ALDH18A1, ALDH1A1, ALDH1L1, ALDH2, ALDH3A2, ALDH5A1, ALDH7A1, ALDH9A1, ALDOA, ALDOB, ALDOC, ALPL, AMBP, AMDHD2, AMH, AMPH, AMY2A, ANGPTL3, ANGPTL6, ANKRD17, ANP32B, ANP32E, ANXA3, ANXA5, ANXA6, ANXA7, ANXA8, AOC3, AP1B1, AP1G1, AP1M1, AP1S1, AP2A1, AP2A2, AP2B1, AP3B1, APCS, APEH, APMAP, APOA1, APOA2, APOA4, APOB, APOC3, APOD, APOE, APOH, APOM, APP, APRT, ARF3, ARF4, ARG1, ARHGAP1, ARHGAP45, ARHGDIA, ARHGEF1, ARHGEF12, ARID1A, ARL2, ARL6IP1, ARMC10, ARPC1A, ARPC1B, ARPC2, ARPC3, ARPC4, ARPIN, ARRB1, ARSA, ASAH1, ASL, ASPM, ASPN, ASRGL1, ASS1, ATOX1, ATP1A1, ATP5F1B, ATP5PF, ATP6V1A, ATR, ATXN2L, AXL, AZGP1, BAG3, BAG6, BANF1, BBS9, BCAM, BCAP31, BCAT1, BCLAF1, BHMT, BLMH, BLVRA, BMP1, BORCS6, BPHL, BPNT1, BRI3BP, BSG, BTD, BUB3, BZW1, C1QA, C1QB, C1QBP, C1QC, C1R, C2, C3, C4A, C4BPA, C5, C6, C7, C8A, C8B, C9, CA2, CA8, CAB39, CACNA2D1, CACYBP, CADM1, CALD1, CALML5, CALU, CAND1, CAP1, CAP2, CAPG, CAPN1, CAPN2, CAPNS1, CAPZA1, CAPZA2, CAT, CAVIN1, CAVIN2, CBX3, CBX5, CCAR2, CCDC171, CCDC6, CCL14, CCT2, CCT3, CCT4, CCT5, CCT6A, CCT7, CCT8, CD14, CD248, CD276, CD2AP, CD300LG, CD34, CD44, CD55, CD58, CD59, CD5L, CD81, CD9, CD93, CD99, CDC37, CDC42, CDC5L, CDH1, CDH11, CDH13, CDH17, CDH2, CDH5, CDH6, CDSN, CEACAM1, CENPV, CFD, CFH, CFI, CFL1, CFL2, CFP, CGN, CGREF1, CHIA, CHL1, CHORDC1, CHST3, CILP2, CKAP4, CKB, CLEC11A, CLEC3B, CLIC1, CLIC4, CLTA, CLTB, CLTC, CLU, CMAS, CMBL, CNDP2, CNN1, CNN2, CNN3, CNOT1, CNP, CNPY2, CNPY4, CNTF, CNTN1, COA6, COL11A1, COL11A2, COL12A1, COL14A1, COL18A1, COL1A1, COL1A2, COL21A1, COL2A1, COL3A1, COL5A1, COL6A1, COL6A2, COL6A3, COLEC10, COLEC11, COMP, COPA, COPB1, COPB2, COPS4, CORO1B, CORO1C, COTL1, COXFA4, CP, CPB2, CPN1, CPN2, CPNE1, CPQ, CPSF6, CPT2, CPXM1, CRABP1, CREBBP, CREG1, CRIPT, CRK, CRKL, CRYBG1, CRYZ, CS, CSF1R, CSPG4, CSRP1, CSRP2, CST3, CST6, CSTF2, CSTF3, CTBP1, CTNNA1, CTNNB1, CTNNBL1, CTNND1, CTPS2, CTSB, CTSC, CTSD, CTSH, CTSS, CTSZ, CTTN, CUL2, CUL3, CUL5, CUTC, CYB5B, CYB5R3, CYBB, CYC1, CYP27A1, CYP39A1, CYTL1, CZIB, DAB2, DAG1, DARS1, DBI, DBNL, DCN, DCPH1, DCPS, DCTN1, DCTN3, DCXR, DDAH1, DDAH2, DDB1, DDOST, DDX1, DDX17, DDX21, DDX31, DDX3X, DEK, DES, DFFA, DHX15, DIAPH1, DKC1, DKK3, DLD, DLG1, DNAH8, DNAJA2, DNAJB2, DNAJC11, DNAJC7, DNAJC9, DNMT3A, DPCD, DPP3, DPP7, DPYD, DPYS, DPYSL2, DPYSL3, DSC2, DSG2, DSP, DSTN, DUT, DYNC1H1, DYNC1I2, DYNC1LI1, DYNLL2, ECI2, EEF1B2, EEF1D, EEF1G, EEF2, EFEMP1, EFEMP2, EFNB2, EGFR, EHD2, EHD4, EIF2A, EIF2AK2, EIF2S2, EIF2S3, EIF4A1, EIF4A2, EIF4B, EIF4E, EIF4G1, EIF4H, EIF5, EIF5A, EIF5B, EIPR1, ELAVL1, ELOA, ELOB, EMD, EMILIN3, EML2, ENAH, ENO1, ENO2, ENOSF1, ENPP1, ENPP2, ENPP6, EPB41, EPB41L2, EPB41L3, EPCAM, EPHX2, EPPK1, EPRS1, EPS15L1, EPS8, ERAP1, ERC1, ERH, ESD, ESYT1, ESYT2, ETF1, EXOC7, F11, F11R, F12, F13A1, F13B, F2, F5, F7, F9, FABP1, FABP3, FABP5, FADS2, FAHD2B, FAM151B, FAM20C, FAP, FARSB, FASN, FAU, FBL, FBLN1, FBLN2, FBLN5, FBP1, FCSK, FDFT1, FDPS, FERMT2, FETUB, FGA, FGB, FGD1, FGD5, FGFR1, FGG, FGL2, FH, FHL1, FKBP15, FKBP3, FKBP4, FKBP5, FKBP9, FLII, FLNA, FLNB, FLNC, FLT4, FMOD, FN1, FN3KRP, FNBP1, FOLR1, FRY, FSCN1, FST, FSTL1, FTH1, FUBP1, FUCA1, FUCA2, FUS, FXR1, FYCO1, G6PD, GAA, GALK1, GALM, GAMT, GANAB, GARIN1B, GART, GBP1, GC, GCLC, GCLM, GCN1, GDI2, GEN1, GFPT1, GFRA2, GGCT, GGH, GJA1, GLB1, GLG1, GLIPR2, GLO1, GLOD4, GLUD1, GLUL, GM2A, GMFB, GMPPA, GMPPB, GNAI2, GNAQ, GNB1, GNB2, GNG11, GNG2, GNPDA1, GNPTG, GNS, GOLGA5, GOLGB1, GOLM1, GOLM2, GORAB, GOT1, GOT2, GP1BA, GP2, GPD1L, GPI, GPLD1, GPS1, GPT2, GPX3, GRB2, GRN, GSKIP, GSN, GSPT1, GSR, GSS, GSTA1, GSTA2, GSTM3, GSTT1, GTPBP4, GUSB, H1-3, H1-4, H2BC21, HAAO, HABP2, HADH, HAGH, HBB, HCFC1, HDGF, HDGFL2, HDHD2, HDLBP, HEBP1, HEXA, HEXIM1, HGFAC, HIBADH, HK1, HM13, HMCN1, HMGA1, HMGCS1, HMOX2, HNRNPA1, HNRNPA2B1, HNRNPA3, HNRNPAB, HNRNPC, HNRNPD, HNRNPH1, HNRNPL, HNRNPM, HNRNPR, HNRNPU, HNRNPUL1, HNRNPUL2, HP, HP1BP3, HPD, HPRT1, HPX, HRG, HSD17B1, HSPA4, HSPA6, HSPA9, HSPB6, HSPD1, HSPE1, HSPG2, HSPH1, HTRA1, HUWE1, HYOU1, IAH1, ICAM1, ICOSLG, IDE, IDH2, IGDCC4, IGFBP1, IGFBP2, IGFBP3, IGFBP4, IGFBP6, IGFBP7, IGL, IL6ST, ILF2, ILF3, IMMT, IMPDH2, IPO5, IPO8, IQGAP1, IQGAP2, IRF6, ISOC1, IST1, ITGA2, ITGA6, ITGB1, ITGB4, ITIH1, ITIH2, ITIH3, ITIH4, ITPA, IWS1, JCHAIN, JUP, KARS1, KHDRBS1, KIF2A, KIF5B, KIT, KLHL3, KLKB1, KNG1, KPNA4, KPNB1, KRT1, KRT10, KRT14, KRT17, KRT18, KRT19, KRT2, KRT25, KRT3, KRT5, KRT6A, KRT7, KRT73, KRT74, KRT75, KRT85, KTN1, LAMA2, LAMA4, LAMB1, LAMB2, LAMC1, LAMP1, LAMP2, LANCL1, LAP3, LASP1, LBP, LBR, LCAT, LCN2, LCP1, LDHA, LDHB, LETM1, LGALS1, LGALS3, LGALS3BP, LGALSL, LIMS1, LLGL1, LMAN2, LMCD1, LMNA, LMNB1, LMNB2, LMO7, LOX, LRG1, LRP1, LRP2, LRPAP1, LRPPRC, LRRC59, LRRFIP1, LSAMP, LSM14A, LSM4, LSM6, LTA4H, LTBP1, LTBP4, LUC7L2, LUC7L3, LUZP1, LY6G6C, LYAR, LYPLA1, LZTFL1, MACF1, MACROH2A1, MANBA, MAP1A, MAP1B, MAP4, MAPRE1, MASP1, MASP2, MAT2A, MATR3, MB, MBL2, MCAM, MDH1, MDH2, ME1, MECR, MEGF10, MELTF, MERTK, MET, METAP1, MFAP5, MGAM2, MGAT1, MGAT2, MIF, MLEC, MMP2, MMRN2, MOGS, MOV10, MPI, MPP1, MPPED2, MPRIP, MPST, MRC2, MSN, MSRA, MTA2, MTAP, MTDH, MTHFD1, MTPN, MTREX, MVP, MYBBP1A, MYEF2, MYH10, MYH11, MYH14, MYH9, MYL6, MYL9, MYLK, MYO18B, MYO1B, MYO1C, MYOC, MYOF, NACA, NAGA, NAGLU, NANS, NAP1L1, NAP1L4, NARS1, NASP, NBEA, NCAM1, NCOA7, NDUFA2, NDUFB7, NDUFS6, NDUFS8, NDUFV1, NECTIN2, NECTIN3, NEDD8, NEK9, NELL2, NEO1, NES, NFIC, NIBAN1, NIBAN2, NID1, NID2, NME2, NME3, NMRAL1, NOTCH1, NOTCH2, NOTCH3, NPC2, NPEPPS, NPM1, NQO1, NRCAM, NRP1, NRP2, NSDHL, NSF, NSFL1C, NSUN2, NT5C2, NUCB1, NUCB2, NUCKS1, NUDC, NUDCD2, NUDT15, NUDT5, NUMA1, NUP214, NUP62, NUTF2, OAF, OGA, OGDH, OGT, OIT3, OLA1, OLFML3, OMD, OSMR, OSTF1, OTUB1, OXCT1, P4HB, PA2G4, PACSIN2, PAICS, PAIP1, PAK2, PALLD, PARK7, PARP1, PARVA, PARVB, PC, PCBD1, PCBP1, PCBP2, PCDH12, PCDH18, PCDHGC3, PCK2, PCMT1, PCNA, PCNP, PCOLCE, PCYOX1, PCYT1A, PDCD5, PDCD6, PDCD6IP, PDCL3, PDE2A, PDGFRA, PDGFRB, PDHA1, PDHB, PDIA4, PDIA6, PDLIM1, PDLIM3, PDLIM4, PDLIM5, PDXK, PDZD11, PEA15, PEBP4, PEPD, PFAS, PFKL, PFKP, PFN1, PGAM1, PGD, PGGT1B, PGK1, PGLS, PGLYRP2, PGM1, PGM2, PGM2L1, PGM3, PGM5, PGP, PGRMC1, PGRMC2, PHGDH, PI16, PIN4, PINLYP, PITPNA, PITRM1, PKD2L2, PKM, PKP1, PLA2G7, PLAA, PLBD2, PLEC, PLEK, PLG, PLIN3, PLIN4, PLS1, PLS3, PLTP, PLVAP, PLXDC2, PLXNB2, PMM2, PNN, PNPO, POLR2C, PON1, POR, POSTN, PPARD, PPCS, PPFIA1, PPIA, PPIB, PPIE, PPM1B, PPP1CA, PPP1R12A, PPP2CA, PPP2R1A, PPP2R2A, PPP5C, PPT1, PRDX1, PRDX2, PRDX4, PRDX5, PREP, PRG4, PRKACA, PRKAR2A, PRKCSH, PRKG1, PROC, PRODH, PROS1, PRPF19, PRPF4, PRPF8, PRPS1L1, PRRC1, PRSS8, PSAP, PSAT1, PSMA1, PSMA2, PSMA3, PSMA4, PSMA5, PSMA6, PSMA7, PSMB1, PSMB2, PSMB3, PSMB4, PSMB5, PSMB6, PSMB7, PSMB8, PSMC3, PSMC4, PSMD1, PSMD11, PSMD12, PSMD13, PSMD14, PSMD4, PSMD5, PSMD7, PSMD9, PSME1, PSMG2, PSPC1, PTBP1, PTGDS, PTGES3, PTGFRN, PTGR1, PTGR2, PTK7, PTMA, PTMS, PTP4A2, PTPN11, PTPN23, PTPRD, PTPRF, PTPRK, PTPRS, PTPRU, PTX3, PUDP, PURA, PURB, PUS3, PXDN, PYGB, PYGL, QDPR, QNG1, QPCT, QPRT, RAB10, RAB11B, RAB1A, RAB1B, RAB25, RAB2A, RAB34, RAB3GAP2, RAB5B, RAB7A, RABEP1, RABIF, RAD23A, RAD23B, RAD54L, RAI14, RALY, RAN, RANBP1, RANBP2, RANBP3, RANGAP1, RAP1B, RAP1GDS1, RBBP4, RBBP7, RBM15, RBM47, RBMX, RBP4, RBPMS, RBX1, RCC1, RCC2, RCN1, RCN2, RCN3, RDH13, RDX, RECK, REEP5, RELN, RET, RGN, RGS10, RIDA, RNASET2, RNH1, ROBO1, ROBO4, ROCK2, RP2, RPL10A, RPL11, RPL12, RPL13, RPL13A, RPL14, RPL15, RPL17, RPL18A, RPL19, RPL21, RPL23, RPL24, RPL26, RPL27, RPL28, RPL29, RPL3, RPL30, RPL34, RPL36, RPL37A, RPL38, RPL4, RPL6, RPL7, RPL7A, RPL8, RPL9, RPLP0, RPLP2, RPN1, RPN2, RPS10, RPS11, RPS13, RPS14, RPS15A, RPS16, RPS17, RPS18, RPS19, RPS2, RPS20, RPS21, RPS25, RPS26, RPS27, RPS27A, RPS28, RPS3, RPS3A, RPS4X, RPS5, RPS6, RPS7, RPS9, RPSA, RRBP1, RRM1, RSF1, RSU1, RTCB, RTN3, RTN4, RUVBL1, S100A11, S100A13, S100A14, S100A16, S100A2, SAA4, SACS, SAFB, SAFB2, SAMM50, SAPCD2, SAR1A, SARNP, SART1, SBDS, SBSN, SCFD1, SCIN, SCN2A, SCP2, SCUBE2, SCUBE3, SDC4, SEC16A, SEC22B, SEC23A, SEC23IP, SEC31A, SEC61A1, SEC61B, SEL1L, SELENBP1, SELENOP, SEMA3C, SEMA4B, SEMA5A, SEMA7A, SEPTIN11, SEPTIN7, SEPTIN9, SERBP1, SERPINA10, SERPINA11, SERPINA5, SERPINB1, SERPINB12, SERPINB5, SERPINB6, SERPIND1, SERPING1, SERPINH1, SESN3, SET, SF3A1, SF3B1, SF3B2, SF3B3, SFN, SFPQ, SGTA, SH3BGRL3, SH3PXD2B, SHBG, SHMT2, SHPK, SIAE, SIRPA, SKIC3, SLC25A24, SLC3A2, SMARCC1, SMARCE1, SMC3, SMPD1, SMPDL3A, SMPDL3B, SMS, SMTN, SMU1, SMUG1, SMYD5, SND1, SNRNP200, SNRPA, SNRPD1, SNRPE, SNRPF, SNRPG, SNX2, SNX3, SNX5, SNX9, SOAT1, SOD1, SOD3, SORBS1, SORBS2, SORD, SPARC, SPARCL1, SPINK5, SPINT2, SPO11, SPP1, SPTAN1, SPTBN2, SRGN, SRI, SRM, SRP54, SRP9, SRPRB, SRRM2, SRSF1, SRSF11, SRSF4, SRSF6, SSB, SSR3, ST13, STAM, STAMBP, STARD10, STAT1, STIP1, STK38L, STMN1, STOM, STOML2, STRAP, STT3A, STX7, STXBP2, SUB1, SUCLA2, SUGT1, SUMO3, SUN2, SUPT16H, SUSD1, SVIL, SWAP70, SYCP3, SYNC, SYNCRIP, SYNE1, SYNE2, SYNM, SYNPO2, TAGLN2, TALDO1, TARS3, TBC1D17, TBCA, TBCC, TCEA1, TCERG1, TES, TF, TFRC, TG, TGFBR3, TGM1, TGM2, THBS1, THBS2, THBS4, THNSL1, THRAP3, THUMPD1, THY1, THYN1, TIE1, TIMP1, TIMP2, TJP1, TKFC, TKT, TLE1, TLN1, TLN2, TMCC2, TMED2, TMED7, TMEM132C, TMOD3, TMSB10, TNC, TNR, TNXB, TOP1, TOPAZ1, TP53BP1, TPD52, TPD52L2, TPI1, TPM1, TPM2, TPM3, TPM4, TPP1, TPPP3, TPT1, TREML1, TRIM28, TRIOBP, TRIP10, TSLIG3B, TSN, TSSK4, TST, TUBB, TUBB1, TUBB4B, TUFM, TWF1, TWF2, TWSG1, TXN, TXN2, TXNDC12, TXNDC5, TXNRD1, U2AF2, UBA1, UBA3, UBA5, UBA6, UBAC2, UBE2I, UBE2L3, UBE2N, UBE2V1, UBE2Z, UBTF, UCHL3, UFM1, UGDH, UGP2, UGT1A1, UMPS, UPF1, UQCR10, UQCRB, UQCRC1, UQCRC2, UROD, USP14, USP15, USP35, USP5, USP7, UTRN, VAPA, VAPB, VARS1, VASN, VASP, VAT1, VCAM1, VCL, VCP, VDAC1, VDAC2, VIM, VIRMA, VKORC1, VNN1, VPS11, VPS25, VPS26A, VPS29, VPS35, VTN, VWF, WDFY1, WDR1, WFDC2, WWP1, XDH, XPNPEP1, XPO1, XPO7, XRCC6, YAP1, YKT6, YTHDF3, YWHAB, YWHAE, YWHAG, YWHAH, YWHAZ, ZC3H15, ZC3HAV1, ZNF638, ZRANB2, ZYX

Column: FSB2-39-e70951-s005.xlsx-DS4_5-Unnamed_2
Genes (2203): A1BG, A2M, AAK1, AAMDC, AARS1, ABAT, ABCB9, ABCE1, ABCF1, ABHD14B, ABHD6, ABI1, ABLIM1, ABR, ABRACL, ABRAXAS2, ACAA1, ACAA2, ACAD9, ACAN, ACAT1, ACAT2, ACBD3, ACLY, ACO1, ACO2, ACP1, ACSF2, ACSL3, ACSL4, ACSS1, ACSS2, ACSS3, ACTA2, ACTBL2, ACTL6A, ACTN1, ACTN4, ACTR1A, ACTR1B, ACY1, ADA, ADAMDEC1, ADAMTS1, ADAMTS13, ADAMTS4, ADAMTSL4, ADD1, ADD2, ADD3, ADGRA2, ADGRF5, ADGRL4, ADH5, ADK, ADO, ADRM1, ADSL, AEBP1, AFAP1L2, AFDN, AFM, AFP, AGAP1, AGO1, AGRN, AHCY, AHCYL2, AHI1, AHNAK, AHSA1, AIDA, AIF1, AIFM1, AK2, AK3, AKAP1, AKAP12, AKAP13, AKR1A1, AKR1B1, AKR1B10, AKR7A2, ALAD, ALB, ALCAM, ALDH16A1, ALDH18A1, ALDH1A1, ALDH1A3, ALDH1L1, ALDH2, ALDH3A2, ALDH5A1, ALDH7A1, ALDH9A1, ALDOA, ALDOB, ALDOC, ALPL, AMACR, AMBP, AMPH, AMY2A, ANGPTL3, ANK3, ANKFY1, ANKRD13A, ANKRD17, ANP32B, ANP32E, ANXA11, ANXA3, ANXA5, ANXA6, ANXA7, ANXA8, AOC3, AP1B1, AP1G1, AP1M1, AP1M2, AP1S1, AP2A1, AP2A2, AP2B1, AP2M1, AP2S1, AP3B1, AP3D1, APCS, APEH, API5, APIP, APMAP, APOA1, APOA2, APOA4, APOB, APOC3, APOD, APOE, APOF, APOH, APOM, APP, APPL1, APRT, ARF3, ARF4, ARFGAP3, ARFIP1, ARG1, ARGLU1, ARHGAP1, ARHGAP17, ARHGAP45, ARHGDIA, ARHGEF1, ARHGEF12, ARHGEF19, ARHGEF37, ARHGEF7, ARHGEF9, ARID1A, ARL2, ARL3, ARL6IP1, ARL8B, ARMC1, ARMC10, ARPC1A, ARPC1B, ARPC2, ARPC3, ARPC4, ARPC5, ARPC5L, ARPIN, ARPP19, ARRB1, ARSA, ARSB, AS3MT, ASAH1, ASL, ASPH, ASPM, ASRGL1, ASS1, ATF7IP2, ATG16L1, ATG3, ATG4A, ATG5, ATL3, ATOX1, ATP1A1, ATP1B1, ATP2A2, ATP2B4, ATP5F1B, ATP5PF, ATP6V1A, ATP6V1H, ATR, ATXN10, ATXN2L, AZGP1, BAG2, BAG3, BAG5, BAG6, BAK1, BANF1, BAX, BAZ1A, BBS9, BCAM, BCAP29, BCAP31, BCAT1, BCL2L13, BCLAF1, BGN, BHMT, BIN1, BLMH, BLVRA, BOLA2B, BORCS6, BPHL, BPNT1, BRD4, BRI3BP, BROX, BSG, BTD, BTF3, BTF3L4, BUB3, BUD31, BYSL, BZW1, C1QA, C1QB, C1QBP, C1QC, C1R, C2, C3, C4A, C4BPA, C5, C6, C7, C8A, C8B, C9, CA2, CA8, CAB39, CACNA2D1, CACYBP, CAD, CADM1, CADM4, CALD1, CALU, CAMK2B, CAMK2D, CAND1, CAP1, CAP2, CAPG, CAPN1, CAPN2, CAPNS1, CAPS, CAPZA1, CAPZA2, CARHSP1, CARMIL1, CASK, CASP6, CASP7, CAST, CAT, CAV1, CAVIN1, CAVIN2, CBFB, CBX1, CBX3, CBX5, CCAR1, CCAR2, CCDC124, CCDC43, CCDC6, CCDC91, CCS, CCT2, CCT3, CCT4, CCT5, CCT6A, CCT7, CCT8, CD14, CD177, CD248, CD2AP, CD300LG, CD34, CD44, CD47, CD55, CD59, CD5L, CD81, CD9, CD93, CD99, CD99L2, CDC37, CDC42, CDC5L, CDH1, CDH11, CDH13, CDH17, CDH19, CDH2, CDH5, CDH6, CDSN, CDV3, CEACAM1, CELF2, CENPF, CENPV, CETN2, CFAP43, CFD, CFH, CFI, CFL1, CFL2, CFP, CGN, CHD4, CHIA, CHID1, CHKB, CHL1, CHMP4B, CHORDC1, CHST3, CILP2, CIRBP, CKAP4, CKB, CLASP1, CLCC1, CLEC11A, CLEC3B, CLIC1, CLIC4, CLMN, CLTA, CLTB, CLTC, CLU, CMAS, CMBL, CNDP2, CNN1, CNN2, CNN3, CNOT1, CNOT12, CNOT3, CNP, CNPY2, CNPY3, CNPY4, CNRIP1, CNST, CNTF, CNTN1, COA6, COL11A1, COL12A1, COL14A1, COL18A1, COL1A1, COL1A2, COL21A1, COL2A1, COL3A1, COL4A1, COL5A1, COL6A1, COL6A2, COL6A3, COMMD5, COMP, COMT, COPA, COPB1, COPB2, COPS2, COPS4, COPS5, COPS6, COPS7A, COPS7B, COPS8, COPZ2, CORO1B, CORO1C, CORO2B, COTL1, COX15, COX5A, COX5B, COXFA4, CP, CPB2, CPN1, CPN2, CPNE1, CPNE3, CPOX, CPSF6, CPSF7, CPT1A, CPT2, CPXM1, CRABP1, CREG1, CRIP2, CRK, CRKL, CRNKL1, CROT, CRTC1, CRYAB, CRYBG1, CRYL1, CRYZ, CS, CSDE1, CSF1R, CSN1S1, CSN2, CSPG4, CSRP1, CSRP2, CST3, CST6, CSTF1, CSTF2, CSTF3, CTBP1, CTNNA1, CTNNB1, CTNNBL1, CTNND1, CTPS2, CTSB, CTSC, CTSD, CTSH, CTSS, CTSZ, CTTN, CUL1, CUL2, CUL3, CUL4A, CUL4B, CUL5, CUTC, CWC15, CXADR, CXCL2, CYB5B, CYB5R3, CYBB, CYC1, CYFIP1, CYP20A1, CYP27A1, CYP39A1, CYRIB, CZIB, DAG1, DAP, DARS1, DARS2, DAZAP1, DBH, DBI, DBN1, DBNL, DCHS1, DCLK1, DCN, DCPH1, DCPS, DCTN1, DCTN2, DCTN3, DCTN4, DCTN5, DCTN6, DCXR, DDAH1, DDAH2, DDB1, DDI2, DDOST, DDX1, DDX17, DDX19B, DDX21, DDX23, DDX28, DDX31, DDX3X, DDX42, DDX46, DDX6, DEK, DENND10, DENND4C, DENR, DES, DFFA, DHDH, DHRS11, DHX15, DIABLO, DIAPH1, DKC1, DKK3, DLD, DLG1, DLGAP4, DLST, DMD, DNAH8, DNAJA1, DNAJA2, DNAJB1, DNAJB11, DNAJB4, DNAJB6, DNAJC7, DNAJC8, DNAJC9, DNAL1, DNM1L, DNPEP, DOCK7, DPCD, DPP3, DPP7, DPP9, DPY30, DPYD, DPYS, DPYSL2, DPYSL3, DR1, DRG1, DSC2, DSG1, DSG2, DSP, DST, DSTN, DTNA, DUSP3, DYNC1H1, DYNC1I2, DYNC1LI2, DYNLL2, DYNLT3, ECH1, ECI2, EDC4, EDF1, EEA1, EEF1B2, EEF1D, EEF1E1, EEF1G, EEF2, EFEMP1, EFEMP2, EGFLAM, EGFR, EHD1, EHD2, EIF2A, EIF2AK2, EIF2B2, EIF2S2, EIF2S3, EIF3M, EIF4A1, EIF4A2, EIF4B, EIF4E, EIF4G1, EIF4H, EIF5, EIF5A, EIF5B, ELAVL1, ELOB, ELP1, ELP3, EMD, EMILIN1, EML1, EML2, EML3, EML4, ENAH, ENO1, ENO2, ENOSF1, ENPP1, ENPP2, ENPP4, ENPP6, ENSA, EPB41, EPB41L1, EPB41L2, EPB41L3, EPCAM, EPHX1, EPHX2, EPN1, EPPK1, EPRS1, EPS15, EPS15L1, EPS8, ERAP1, ERC1, ERGIC1, ERH, ERP29, ESD, ESYT1, ESYT2, ETF1, ETFA, EVPL, EWSR1, EXOC7, F11, F11R, F12, F13A1, F13B, F2, F5, F7, F9, FABP1, FABP3, FABP5, FABP7, FADD, FAHD2B, FAM114A1, FAM114A2, FAM151B, FAM169A, FAM174A, FAM184B, FAM20C, FAM50A, FAP, FARP1, FARSA, FARSB, FASN, FAU, FBL, FBLN1, FBLN2, FBLN5, FBP1, FBXO17, FDFT1, FDPS, FERMT2, FETUB, FGA, FGB, FGD5, FGFR1, FGG, FH, FHL1, FHL2, FHL3, FKBP15, FKBP3, FKBP4, FKBP5, FKBP9, FLNA, FLNB, FLNC, FLRT2, FLT4, FMOD, FMR1, FN1, FN3KRP, FNBP1, FNDC1, FNTA, FOLR1, FOXRED2, FRG1, FRY, FSCN1, FSIP2, FST, FSTL1, FTH1, FTL, FTO, FUBP1, FUCA1, FUCA2, FUS, FXR1, FYB2, G3BP2, G6PD, GAA, GAK, GALK1, GALK2, GALM, GALT, GAMT, GANAB, GAPDHS, GARIN1B, GARNL3, GART, GAS6, GBF1, GBP1, GC, GCLC, GDA, GDI2, GFER, GFPT1, GFRA2, GFUS, GGCT, GGH, GGPS1, GIPC1, GIPC2, GIT1, GLB1, GLG1, GLIPR2, GLO1, GLOD4, GLTP, GLUD1, GLUL, GLYR1, GM2A, GMDS, GMFB, GMPPA, GMPPB, GMPR2, GMPS, GNA11, GNAI2, GNAI3, GNAO1, GNAQ, GNB1, GNB2, GNB4, GNG10, GNG11, GNG2, GNL1, GNPDA1, GNPDA2, GNPNAT1, GNPTG, GNS, GOLGA4, GOLGA5, GOLGB1, GOLM1, GOLPH3, GORASP2, GOSR1, GOSR2, GOT1, GOT2, GP1BA, GP2, GPC1, GPD1L, GPI, GPLD1, GPS1, GPT2, GPX1, GPX3, GPX7, GRAMD4, GRB2, GRHPR, GRN, GRP, GRPEL1, GSDME, GSN, GSPT1, GSR, GSS, GSTA1, GSTA2, GSTA4, GSTM3, GSTM4, GSTT1, GTF2F2, GUSB, GXYLT1, GYG1, H1-0, H1-10, H1-3, H1-4, H2BC21, HABP2, HADH, HADHA, HAGH, HBB, HCFC1, HCLS1, HDAC7, HDDC2, HDDC3, HDGF, HDGFL2, HDGFL3, HDHD2, HDLBP, HEBP1, HEBP2, HERC4, HEXA, HEXIM1, HGFAC, HGS, HIBADH, HIBCH, HIF1AN, HIKESHI, HINT2, HK1, HMBS, HMCN1, HMGA1, HMGCS1, HMGN5, HMOX1, HMOX2, HNMT, HNRNPA1, HNRNPA2B1, HNRNPA3, HNRNPAB, HNRNPC, HNRNPD, HNRNPDL, HNRNPH1, HNRNPH3, HNRNPL, HNRNPLL, HNRNPM, HNRNPR, HNRNPU, HNRNPUL1, HNRNPUL2, HP, HP1BP3, HPRT1, HPX, HRG, HS1BP3, HSD17B1, HSD17B13, HSD17B4, HSPA2, HSPA4, HSPA4L, HSPA6, HSPA9, HSPB6, HSPB7, HSPD1, HSPE1, HSPG2, HSPH1, HTATSF1, HUWE1, HYI, HYOU1, IAH1, ICAM1, ICOSLG, IDH2, IDH3A, IDI1, IFIT5, IGBP1, IGFBP1, IGFBP2, IGFBP3, IGFBP4, IGFBP6, IGFBP7, IGL, IK, IL6ST, ILF2, ILF3, ILKAP, IMMT, IMPDH2, ING5, INO80D, INPP1, IPO4, IPO5, IPO7, IPO8, IPO9, IQGAP1, IQGAP2, IRF2BP2, IRF6, IRGQ, ISCU, ISLR, ISOC1, IST1, ITGA2, ITGA6, ITGB1, ITGB4, ITIH1, ITIH2, ITIH3, ITIH4, ITPA, ITPKB, IVD, IWS1, JCHAIN, JPT2, JUP, KARS1, KCTD12, KDM1A, KHDRBS1, KHK, KIAA1217, KIF13B, KIF5B, KLC1, KLHL3, KLKB1, KMT2A, KNG1, KPNA3, KPNA4, KPNB1, KRT1, KRT10, KRT14, KRT17, KRT18, KRT19, KRT2, KRT25, KRT3, KRT31, KRT36, KRT5, KRT6A, KRT7, KRT73, KRT74, KRT75, KRT78, KRT83, KRT84, KRT85, KTN1, L3HYPDH, LAMA2, LAMA4, LAMA5, LAMB1, LAMB2, LAMC1, LAMP1, LAMP2, LAMTOR1, LAMTOR3, LAMTOR4, LAMTOR5, LANCL1, LANCL2, LAP3, LARP7, LASP1, LBP, LBR, LCAT, LCMT1, LCP1, LCTL, LDHA, LDHB, LEMD2, LEO1, LETM1, LGALS1, LGALS3, LGALS3BP, LHPP, LIMA1, LIMS1, LIMS2, LIN7C, LLGL1, LMAN1, LMAN2, LMCD1, LMNA, LMNB1, LMNB2, LMO7, LMOD1, LONP1, LOX, LPP, LRBA, LRG1, LRIG3, LRP1, LRP2, LRPAP1, LRPPRC, LRRC47, LRRC59, LRRFIP1, LRRFIP2, LSAMP, LSM14A, LSM2, LSM3, LSM4, LSM6, LSM7, LSM8, LSP1, LTA4H, LTBP1, LTBP4, LTF, LUC7L, LUC7L2, LUC7L3, LUZP1, LXN, LY6G6C, LYPLA1, LYPLA2, LZIC, LZTFL1, MACF1, MACROH2A1, MAN2C1, MANBA, MAP1A, MAP1B, MAP2, MAP2K1, MAP3K20, MAP4, MAP7, MAPK3, MAPK9, MAPRE1, MARCKSL1, MARS1, MASP1, MASP2, MAT2A, MAT2B, MATR3, MB, MBL2, MBLAC1, MCAM, MCCC1, MCM2, MDH1, MDH2, MDK, ME1, ME2, MECP2, MECR, MEMO1, MET, METAP1, METAP2, MFAP1, MFAP5, MGAM2, MGAT1, MIA3, MICAL3, MIF, MLEC, MMP2, MMRN2, MOB1A, MOGS, MOV10, MPI, MPP7, MPPED2, MPRIP, MPST, MRC2, MRI1, MRPL12, MSH2, MSI2, MSN, MSRA, MSRB3, MTA2, MTAP, MTDH, MTHFD1, MTHFS, MTPN, MTREX, MUSTN1, MVP, MXRA7, MXRA8, MYBBP1A, MYCBP, MYDGF, MYEF2, MYH10, MYH11, MYH14, MYH9, MYL6, MYL9, MYLK, MYO1B, MYO1C, MYOC, MYOF, NAA15, NACA, NAE1, NAGA, NAGK, NAGLU, NAMPT, NANS, NAP1L1, NAP1L4, NARS1, NASP, NBEA, NCAM1, NDRG1, NDRG2, NDRG3, NDRG4, NDUFB1, NDUFS4, NDUFV1, NDUFV3, NECAP1, NECTIN1, NECTIN2, NEDD8, NEK9, NELFB, NELL2, NEO1, NES, NEXN, NFIA, NFIC, NHERF2, NHLRC2, NIBAN1, NIBAN2, NID1, NID2, NIF3L1, NIPSNAP3A, NIT2, NKX2-2, NLRP1, NME2, NME3, NMRAL1, NNT, NOLC1, NONO, NOP16, NOP58, NOTCH1, NOTCH3, NPC2, NPEPPS, NPL, NPLOC4, NPM1, NPNT, NQO1, NQO2, NRAS, NRCAM, NRP1, NRP2, NSDHL, NSF, NSFL1C, NSUN2, NTAN1, NUCB1, NUCB2, NUCKS1, NUDC, NUDCD2, NUDCD3, NUDT15, NUDT5, NUDT9, NUMA1, NUP214, NUP37, NUP62, NUP88, NUP98, NUTF2, NXN, OAF, OARD1, OAT, OCIAD2, OCLN, OGA, OGDH, OGFR, OGT, OIT3, OLA1, OLFML1, OLFML3, OMD, OSBP, OSBPL8, OSGEP, OSMR, OSTF1, OTUB1, OXCT1, OXSR1, P4HB, PA2G4, PAAF1, PABPC4, PACS1, PACSIN2, PAF1, PAICS, PAIP1, PAK2, PALLD, PALM, PANK4, PARK7, PARN, PARP1, PARVA, PAWR, PBDC1, PBXIP1, PC, PCBD1, PCBP1, PCBP2, PCCA, PCCB, PCDH1, PCDH12, PCDHGC3, PCID2, PCMT1, PCNA, PCNP, PCOLCE, PCP4, PCP4L1, PCYOX1, PCYT1A, PDAP1, PDCD10, PDCD4, PDCD5, PDCD6, PDCD6IP, PDCD7, PDCL3, PDE2A, PDGFRA, PDHA1, PDHB, PDIA4, PDIA6, PDLIM1, PDLIM3, PDLIM4, PDLIM5, PDS5A, PDS5B, PDXDC1, PDXK, PDZD11, PEA15, PEBP4, PEF1, PENK, PEPD, PFAS, PFDN1, PFDN2, PFDN5, PFDN6, PFKL, PFKP, PFN1, PFN2, PGAM1, PGAM2, PGD, PGGT1B, PGK1, PGLS, PGLYRP1, PGLYRP2, PGM1, PGM2, PGM2L1, PGM3, PGM5, PGP, PGR, PGRMC1, PGRMC2, PHB2, PHF5A, PHGDH, PHYHD1, PI16, PIN4, PINLYP, PITPNA, PITPNB, PKD2L2, PKM, PKP1, PLA2G7, PLAA, PLBD1, PLBD2, PLCD1, PLEC, PLEKHA4, PLEKHA5, PLG, PLIN3, PLIN4, PLP2, PLRG1, PLS1, PLS3, PLTP, PLVAP, PLXDC1, PLXDC2, PLXNB2, PML, PMM2, PNN, PNPO, POLR2A, POLR2C, POLR2G, POLR2H, PON1, POR, POSTN, PPA2, PPARD, PPAT, PPCS, PPIA, PPIB, PPIE, PPIG, PPIH, PPIL1, PPIL4, PPM1A, PPM1B, PPM1H, PPP1CA, PPP1CB, PPP1CC, PPP1R12A, PPP1R14A, PPP1R9B, PPP2CA, PPP2CB, PPP2R1A, PPP2R2A, PPP3CA, PPP4C, PPP5C, PPP6C, PPT1, PPWD1, PRDX1, PRDX2, PRDX4, PRDX5, PREP, PRG4, PRKACA, PRKACB, PRKAR1A, PRKAR2A, PRKAR2B, PRKCSH, PRKG1, PROC, PRODH, PROS1, PRPF19, PRPF3, PRPF31, PRPF38A, PRPF4, PRPF40A, PRPF8, PRPS1, PRPSAP1, PRRC1, PRRC2C, PSAP, PSAT1, PSMA1, PSMA2, PSMA3, PSMA4, PSMA5, PSMA6, PSMA7, PSMB1, PSMB10, PSMB2, PSMB3, PSMB4, PSMB5, PSMB6, PSMB7, PSMB8, PSMB9, PSMC2, PSMC3, PSMC4, PSMC6, PSMD1, PSMD11, PSMD12, PSMD13, PSMD14, PSMD3, PSMD4, PSMD5, PSMD6, PSMD7, PSMD9, PSME1, PSMG2, PSPC1, PSPH, PTBP1, PTER, PTGDS, PTGES3, PTGFRN, PTGR1, PTGR2, PTK7, PTMA, PTMS, PTN, PTP4A2, PTPN11, PTPN2, PTPN23, PTPRF, PTPRK, PTPRS, PTPRU, PTRHD1, PUDP, PURA, PURB, PUS3, PXDN, PYGB, PYGL, PYGM, QDPR, QKI, QNG1, QPRT, RAB10, RAB11B, RAB14, RAB18, RAB1A, RAB1B, RAB25, RAB2A, RAB34, RAB35, RAB3GAP2, RAB5A, RAB5B, RAB6A, RAB7A, RABEP1, RABEP2, RABEPK, RABGAP1, RABGGTB, RAD23A, RAD23B, RAD50, RAD54L, RAI14, RALA, RALB, RALGPS1, RALY, RAN, RANBP1, RANBP2, RANBP3, RANGAP1, RAP1B, RAP1GDS1, RBBP4, RBBP5, RBBP7, RBM10, RBM12, RBM14, RBM15, RBM17, RBM25, RBM39, RBM47, RBM8A, RBMX, RBP1, RBP4, RBPMS, RBX1, RCC1, RCC2, RCN1, RCN2, RCN3, RDH13, RDX, RECK, REEP5, REPS1, RER1, REV3L, REXO2, RFTN1, RGN, RGS10, RIDA, RNASET2, RNF213, RNF7, RNH1, RNMT, RNPEP, RNPS1, RO60, ROBO4, ROCK1, ROCK2, RP2, RPA1, RPA2, RPE, RPL10A, RPL11, RPL12, RPL13, RPL13A, RPL14, RPL15, RPL17, RPL18A, RPL19, RPL21, RPL23, RPL24, RPL26, RPL27, RPL28, RPL29, RPL3, RPL30, RPL32, RPL34, RPL36, RPL37, RPL37A, RPL38, RPL4, RPL6, RPL7, RPL7A, RPL8, RPL9, RPLP0, RPLP2, RPN1, RPN2, RPRD1B, RPS10, RPS11, RPS13, RPS14, RPS15, RPS15A, RPS16, RPS17, RPS18, RPS19, RPS2, RPS20, RPS21, RPS24, RPS25, RPS26, RPS27, RPS27A, RPS27L, RPS28, RPS3, RPS3A, RPS4X, RPS5, RPS6, RPS6KA5, RPS7, RPS9, RPSA, RRAS, RRBP1, RRM1, RSF1, RSRC2, RSU1, RTCB, RTN3, RTN4, RUVBL1, RUVBL2, RWDD1, S100A11, S100A13, S100A14, S100A16, S100A2, S100B, SAA4, SACS, SAE1, SAFB, SAFB2, SAMHD1, SAMM50, SAP18, SAPCD2, SAR1A, SARNP, SART1, SBDS, SBSN, SCAF8, SCARB2, SCFD1, SCIN, SCLY, SCN2A, SCN4A, SCO1, SCP2, SCRN1, SCUBE2, SCUBE3, SDC2, SDC4, SDCBP, SDE2, SDHA, SEC16A, SEC22B, SEC23A, SEC23B, SEC24C, SEC24D, SEC31A, SEC62, SELENBP1, SELENOP, SEMA4B, SEMA5A, SEPHS1, SEPTIN11, SEPTIN5, SEPTIN6, SEPTIN7, SEPTIN8, SEPTIN9, SERBP1, SERPINA10, SERPINA11, SERPINA5, SERPINB1, SERPINB12, SERPINB13, SERPINB5, SERPINB6, SERPIND1, SERPING1, SERPINH1, SET, SETD7, SF1, SF3A1, SF3A2, SF3A3, SF3B1, SF3B2, SF3B3, SF3B4, SFN, SFPQ, SGTA, SH3BGR, SH3BGRL, SH3BGRL2, SH3BGRL3, SH3GL1, SH3GLB1, SH3GLB2, SH3PXD2B, SHBG, SHFL, SHMT2, SHPK, SHTN1, SIAE, SIN3A, SIRPA, SIRT2, SIRT5, SKIC2, SKIC3, SKIC8, SLC25A1, SLC25A10, SLC25A12, SLC25A24, SLC44A2, SLK, SLMAP, SLTM, SMARCA5, SMARCC1, SMARCD2, SMARCE1, SMC3, SMPD1, SMPDL3A, SMPDL3B, SMS, SMTN, SMU1, SMUG1, SMYD5, SND1, SNF8, SNRNP200, SNRPA, SNRPA1, SNRPB, SNRPB2, SNRPC, SNRPD1, SNRPD2, SNRPE, SNRPF, SNRPG, SNTB2, SNX1, SNX12, SNX18, SNX2, SNX3, SNX5, SNX6, SNX9, SOD1, SOD3, SORBS1, SORBS2, SORBS3, SORD, SOX17, SP3, SPAG9, SPARC, SPARCL1, SPART, SPINK5, SPINT1, SPINT2, SPO11, SPP1, SPTAN1, SPTBN2, SQOR, SQSTM1, SRA1, SRC, SRGN, SRI, SRM, SRP19, SRP54, SRP68, SRP9, SRPK2, SRPRB, SRRM1, SRRM2, SRSF1, SRSF11, SRSF4, SRSF5, SRSF6, SSB, SSR3, SSRP1, ST13, STAG1, STAM, STAMBP, STAT1, STAU1, STIM1, STIP1, STK24, STMN1, STOM, STRAP, STRBP, STRN3, STUB1, STX4, STX6, STX7, SUB1, SUCLA2, SUCLG1, SUGT1, SUMO1, SUMO3, SUN2, SUOX, SUPT16H, SUPT5H, SUSD1, SVIL, SWAP70, SYCP3, SYNC, SYNCRIP, SYNE2, SYNM, SYNPO2, SYPL1, SZRD1, TAF15, TAGLN2, TALDO1, TAPBP, TARDBP, TATDN1, TAX1BP3, TBC1D17, TBC1D20, TBC1D24, TBCA, TBCC, TBCD, TBL1XR1, TCEA1, TCERG1, TCOF1, TCP11L2, TDRD5, TDRD9, TERF2, TES, TF, TFG, TFPI2, TFRC, TG, TGFBR3, TGM2, THBS1, THBS4, THNSL1, THRAP3, THSD7A, THUMPD1, THY1, THYN1, TIAL1, TIE1, TIMM13, TIMP1, TIMP2, TIPRL, TJP1, TJP2, TKFC, TKT, TLE1, TLN1, TLN2, TMCC2, TMEM256, TMEM68, TMEM87A, TMOD3, TMPO, TMSB10, TMX3, TNC, TNFAIP8, TNS2, TNXB, TOLLIP, TOM1, TOMM40, TOP1, TOP2B, TOR1AIP1, TP53BP1, TP53RK, TPD52, TPD52L2, TPI1, TPM1, TPM2, TPM3, TPM4, TPMT, TPP1, TPPP3, TPRKB, TPT1, TRA2A, TRAPPC3, TREML1, TRIM25, TRIM28, TRIM33, TRIM35, TRIOBP, TRIP10, TRIP12, TRNT1, TSC22D1, TSG101, TSLIG3B, TSN, TSNAX, TSSK4, TST, TSTD1, TTC1, TTC38, TTLL12, TUBA1C, TUBB, TUBB1, TUBB2A, TUBB4B, TUBB6, TUFM, TUSC3, TWF1, TWF2, TXN, TXNDC12, TXNDC5, TXNL1, TXNL4A, TXNRD1, U2AF1, U2AF2, U2SURP, UAP1, UBA1, UBA3, UBA5, UBA6, UBAC2, UBAP2L, UBE2D4, UBE2F, UBE2G1, UBE2H, UBE2I, UBE2L3, UBE2N, UBE2R2, UBE2V1, UBE2V2, UBE2Z, UBFD1, UBL5, UBR1, UBTF, UBXN7, UCHL3, UFD1, UFL1, UFM1, UGDH, UGGT1, UGP2, UGT1A1, UMPS, UPF1, UPP1, UQCR10, UQCRB, UQCRC1, UQCRC2, UQCRH, UROD, USP14, USP15, USP21, USP39, USP5, USP7, USP8, UTRN, VAMP8, VAPA, VAPB, VARS1, VASN, VASP, VAT1, VAT1L, VCAM1, VCAN, VCL, VCP, VDAC1, VDAC2, VIM, VIRMA, VNN1, VPS11, VPS25, VPS26A, VPS26B, VPS29, VPS35, VPS36, VTI1B, VTN, VWF, WASF2, WASHC2A, WBP11, WBP2, WDFY1, WDR1, WDR18, WDR5, WFDC2, WFS1, WTAP, XDH, XPNPEP1, XPO1, XPO7, XRCC4, XRCC5, XRCC6, XRN2, YAP1, YBX3, YIF1B, YKT6, YLPM1, YTHDF3, YWHAB, YWHAE, YWHAG, YWHAH, YWHAZ, YY1, ZC3H13, ZC3H15, ZC3H18, ZC3H4, ZC3HAV1, ZFPL1, ZFR, ZNF207, ZNF428, ZNF638, ZRANB2, ZYX
